Paper: PMC6504952
Gene lists read by software from the paper's tables and supplementary files (Rummagene). Names were converted to human gene symbols, whatever the organism studied; row order is not kept.

Column: 41467_2019_9984_MOESM4_ESM.xlsx-Fig4c_TabS9-Unnamed_3
Caption: is hosted at the EBI, under accession number EGAS00001003147. The source data underlying Table **2**  Source Data
Genes (38): PGBD5 P2RY6 EGFR CCL26 KLHL29 RGCC RUNX2 TIMP3 ADORA3 DDC IP6K3 PRSS21 PHGDH FKBP1B EVL SPATA13 MTSS1 ADAMTS2 NDRG1 ZBTB16 ATP6V0D2 PHACTR3 COL4A2 CYRIA ALK KALRN HBEGF CD83 FGF18 BCL11A CALHM6 GMPR CDH1 LIFR MYO7A ARRDC2 MGAT4A FETUB

Column: 41467_2019_9984_MOESM4_ESM.xlsx-TabS4_TabS5_FigS11-S14-Unnamed_4
Caption: is hosted at the EBI, under accession number EGAS00001003147. The source data underlying Table **2**  Source Data
Genes (30): CLK3 ISOC2 CCNG1 CAT DPYSL3 TYW2 PCDH10 DHRS4L2 RBP7 SVOPL H3C6 L3MBTL4 ADGRD1 LRRC34 AURKC CFAP251 ITGAM UNC45A TACR3 KIF26B CLEC14A DUSP19 LYPD5 ZNF254 H2AC16 DNAH8 DLC1 LIAT1 DIXDC1 PLOD2

Column: 41467_2019_Article_9984.nxml--Gene_Location
Genes (5): MRI1 YWHAG ZBTB16 SEMA3C TMEM232
